Source: Rummagene, which extracts columns of genes from supplementary tables. Genes are given as human symbols even where the study used another organism, and not in the table's order.

Genes (38): PAPPA2, DCHS2, NOTCH1, RUNX1T1, MGAM, COL22A1, TTN, LRP1, NALCN, LRP1B, COL11A1, FAM135B, ANK2, RELN, RYR2, SYNE1, PCLO, FAT3, MUC5B, CDKN2A, PCDH15, MUC16, PKHD1L1, SHANK2, CSMD3, SLC4A4, PPP1R9A, PRDM9, DMD, DNAH5, NSD1, FLG, NPAP1, PIK3CA, USH2A, KMT2C, AHNAK, NAV3
Column: 41698_2024_606_MOESM2_ESM.pdf-0-TP53

Genes (136): JRK, TM7SF3, ENY2, MYC, PPP2R5C, STC2, ZNF707, GNB1, EFR3A, ZNF696, CXCL5, ARC, RPL8, NSMCE2, PTP4A3, B4GALT3, MED30, PPP1R14A, CYRIB, TRIB1, ZNF16, LPAR6, MAF1, KNDC1, BAIAP3, UBE2W, CASP1, ZNF34, NAT1, C19orf81, TSNARE1, ZNF101, POU5F1B, SYT12, L1CAM, ZHX1, CNP, ZNF250, ST13, RAD21, CCNP, CCT6A, NUBP1, CCDC171, DERL1, DRC1, PNMA6A, NTAQ1, MROH1, SLC52A2, STK3, RNF139, PTK2, SQLE, DNAH5, FBXL6, VCX, PDGFB, ACTL8, PLIN2, PYCR3, MYD88, HSF1, FAM91A1, PPP1R16A, TTL, PRPH, TYW2, SCRIB, UTP23, PLPP6, C1QTNF12, ZFTRAF1, EBAG9, SHARPIN, TAP1, CXCL10, EXOSC4, AGO2, ZC3H3, UBE2V2, EPRS1, WASHC5, SLC39A4, ZNF7, IL11, SPRED3, C8orf82, OSGIN2, NDRG1, EIF3E, BOP1, NDUFB9, EXT1, PUF60, CFAP74, RASL10B, HMSD, HGH1, PRR7, PRB4, SYT7, DDB2, CYC1, DCAF13, MRPL13, LAPTM4B, FGFR4, STAT1, C8orf33, ATP6V1C1, ZNF623, CHRAC1, CEACAM1, LRATD2, TBC1D31, SLC33A2, ALG9, TIGD5, EEF1D, MTA2, PLEKHA2, ADCK5, EMC2, PHF20L1, TOP1MT, STAT2, CCT3, EIF3H, TATDN1, IBSP, CPSF1, TMEM65, ARHGAP39, COMMD5, IKBKE
Column: 41698_2024_606_MOESM6_ESM.xlsx-Sheet1-Supplementary_Data_4_Significantly_differentially_expressed_genes_between_TCGA-HNSC_patients_carrying_amplified_MYC_and_wild-type_MYC

Paper: PMC11116544
